Paper: PMC4516045
Source: Rummagene, which extracts columns of genes from supplementary tables. Genes are given as human symbols even where the study used another organism, and not in the table's order.

Column: supp_mdv110_mdv110supp.docx-2-Gene
Caption: Supplementary Data
Genes (49): ACSL6 ANAPC1 AQP7 ARC CDC27 CIC CNTN5 CTBP2 DIAPH2 EPOP EVPL EXOC3 FAM47A FRG1 GOLGA6L10 GYPB HNRNPCL1 HTT IGFBP7 IL17RE KLHL4 KMT2C KRTAP4-8 LILRA6 MAP2K3 MARK2 METTL2B MUC17 MUC6 MYO7A NOP14 NPIPB5 NR1H2 PGAP2 PPP1R3E RING1 RP1L1 RRBP1 SLC25A5 SLC35G6 TAB3 TEKT4 TMEM14B TPTE2 UGT2B11 VCF2 VWA5B1 ZMYM3 ZNF285
